Paper: PMC5870371
Gene lists read by software from the paper's tables and supplementary files (Rummagene). Names were converted to human gene symbols, whatever the organism studied; row order is not kept.

Column: 12885_2018_Article_4254.nxml--Symbol
Caption: GDF15, and JAG1, exhibited at least 5-fold up-regulation. In the CEA-stimulated M1 macrophages (Fig. **7**)  Genes of up and down regulation (2-fold) after CEA stimulation in M1 macrophageKRTAP4–5SLFNL1LOC729379aCT47B1XLKD1FAT2CLCA3MFRPOR8K3
Genes (6): CT47B1 FAT2 LYVE1 MFRP OR8K3 SLFNL1
